Paper: PMC8812006
Gene lists read by software from the paper's tables and supplementary files (Rummagene). Names were converted to human gene symbols, whatever the organism studied; row order is not kept.

Column: 12935_2021_2430_MOESM11_ESM.docx-0-Gene_expression
Caption: Fig. S8 and the statistical analysis of image scores showed consistent results (Additional file **11**)  Additional file 11: Table S2. Expression patterns in HCC tissues and adjacent nontumor tissues revealed in immunohistochemistry analysis
Genes (5): ADH1A, ADH1B, CYP3A4, NDRG1, PABPC1
